Paper: PMC4675071
Source: Rummagene, which extracts columns of genes from supplementary tables. Genes are given as human symbols even where the study used another organism, and not in the table's order.

Column: srep17995-s1.doc-0-Genes
Caption: Supplementary Information
Genes (17): AKT1, BRCA1, CCDC134, EGR1, FAAH, FOS, GAPDH, HTR4, JUN, MYOD1, NKAPL, RGS2, SKIL, STAT3, UBD, VDR, ZIC2

Column: srep17995.nxml--Gene
Caption: significant changes of expression levels for each of the 17 genes after the treatment (**Table 3**)  Expression levels of in the 30 SZ patients before and after the treatmentAKT1BRCA1CCDC134FAHHFOSHTR4JUNMYOD1NKAPLRGS2STAT3UBDVDRZIC2EGR1SKILNFKB
Genes (15): AKT1, BRCA1, CCDC134, EGR1, FOS, HTR4, JUN, MYOD1, NKAPL, RGS2, SKIL, STAT3, UBD, VDR, ZIC2
